Paper: PMC4382166
Source: Rummagene, which extracts columns of genes from supplementary tables. Genes are given as human symbols even where the study used another organism, and not in the table's order.

Column: pone.0120649.s002.docx-0-Unnamed_0
Caption: rank across data sets. For our purposes, we analyzed the top 30 ranked genes (**S1 Table**)  Overexpressed Genes in Human ccRCC.Data from Oncomine, a cancer microarray database that collects data to compare mRNA levels in human cancer vs. normal tissue. The data were collected from five datasets, each of which collected data from 20–260 patient samples. The rank for each gene is the median rank for that gene across each of the analyses, and the p-value for each gene is its p-value for the median-ranked analysis. The fold change for each gene is listed from each dataset: 1. Hereditary ccRCC, Beroukhim, et al. (2009). 2. Non-Hereditary ccRCC, Beroukhim, et al. (2009). 3. Gumz, et al. (2007). 4. Lenburg, et al. (2003). 5. Yusenko, et al. (2009). The median fold change is the median fold change calculated from the 5 datasets.(DOCX)  Click here for additional data file
Genes (30): ABCG1, AHNAK2, ALDOA, ALDOC, ANXA4, BHLHE41, BTN3A3, CA9, CAV1, COXFA4L2, DIAPH2, EGLN3, ENO2, HILPDA, IFNGR2, IGFBP3, LCP2, LDHA, NETO2, PDK1, PFKP, RNASET2, SCARB1, SLC16A3, SPAG4, TAPBP, TMCC1, TRIB3, UBE2L6, VEGFA
